Paper: PMC9010787
Gene lists read by software from the paper's tables and supplementary files (Rummagene). Names were converted to human gene symbols, whatever the organism studied; row order is not kept.

Column: main.nxml--Antigen
Caption: Note: Antibody dilutions can be found in **Tables 1**  Mass cytometry surface antibody panelCD3 (QD655)CD235abCD45CD61CD7C3aRCD294CD191Siglec-8CD164CD20CD16CD69CD13CD123CD66bFcER1Siglec-10CD11bCD183CD23CD33CD116CD14CD49dCD15CD107CD52CD53CD305IgECD63CD44CD203cCD244HLA-DRCD193CD88
Genes (25): ANPEP, C5AR1, CCR1, CCR3, CD14, CD164, CD244, CD33, CD44, CD52, CD53, CD63, CD69, CD7, CEACAM8, CSF2RA, CXCR3, ENPP3, FCER2, FUT4, IL3RA, ITGB3, LAIR1, PTGDR2, PTPRC
